Paper: PMC11871314
Source: Rummagene, which extracts columns of genes from supplementary tables. Genes are given as human symbols even where the study used another organism, and not in the table's order.

Column: 41598_2025_89255_MOESM7_ESM.xlsx-SAN_vs_RAM-Genes
Genes (565): A1BG A2M AAMDC ABHD14B ABHD5 ACAA2 ACACA ACACB ACADS ACLY ACO1 ACOX2 ACOX3 ACP1 ACSF2 ACSL1 ACSS2 ACTN4 ACY1 ADH1B ADH4 ADH5 ADRM1 ADSS1 AFM AGPAT2 AGPAT5 AGRN AGT AHCY AHSG AKR1B1 AKR1C1 AKR1C2 ALAD ALDH1A1 ALDH1L1 ALDH3A2 ALDH5A1 ALDH9A1 AMT ANK1 ANXA1 ANXA2 AOC3 AP1S2 AP3B1 APEH APMAP APOA1 APOA2 APOA4 APOD APOL1 APOM APRT ARG1 ARHGDIA ARHGDIB ARPC3 ARRB1 ART3 ASPH ASPN ATP1A2 ATP1A3 ATP1B1 ATP5F1D ATP5PF AZGP1 BCAM BCO2 BDH1 BGN BHMT BKGD BLVRB BMP10 BPGM BPHL BPNT1 BST2 BZW2 C17orf58 C1QB C1QC C4B C4BPB CA1 CA2 CA3 CACNA2D2 CAP1 CAPN2 CASQ2 CAT CAV2 CAV3 CAVIN1 CAVIN3 CCDC127 CD109 CD14 CD34 CD36 CD55 CDH13 CES1 CES2 CFD CFI CFP CHCHD2 CHCHD4 CHDH CILP CKB CKM CKMT1A CLGN CLTB CMA1 CMAS CMBL CNDP2 CNN1 CNOT1 CNP COL15A1 COL1A1 COL28A1 COL3A1 COL4A1 COL4A2 COL4A3 COL6A1 COL6A2 COL6A3 COMTD1 COQ10B COQ8A COTL1 COX5A COX6A1 COX6B1 CP CPA3 CPN2 CPPED1 CPS1 CPT1B CRYM CST3 CSTB CTSG CYB5A CYBRD1 CZIB DAG1 DBI DCN DCTN3 DDAH2 DDT DGLUCY DHRS11 DIRAS1 DMTN DNAJB11 DRAP1 DUT ECHDC1 ECHS1 EFHD2 EHD2 EHD3 EHD4 EHHADH EIF1 EIF3H EIF4A3 EMD EMILIN1 EMILIN3 ENDOG ENG ENO1 EPHX1 ERI3 ESD ESYT1 F12 F13A1 F9 FABP3 FABP4 FABP5 FAH FASN FBP1 FDPS FDXR FGL2 FHL2 FITM1 FITM2 FKBP1A FLNA FTH1 FTL G6PD GALE GBE1 GC GDI2 GGCT GJA5 GLO1 GLOD4 GLRX GLS GLUL GNAI3 GNAO1 GNG12 GNG7 GNPDA1 GNPDA2 GOT1 GPAM GPD1 GPD1L GPD2 GPI GPT GPX1 GPX4 GSK3A GSS GSTM1 GSTM2 GSTM3 GSTO1 GSTP1 GSTT1 GSTZ1 H1-5 H3C1 HAAO HAPLN1 HBA1 HBB HBD HBE1 HBG1 HDDC2 HEBP1 HEBP2 HEXA HHATL HIGD1A HK1 HLA-DRB1 HMGB1 HMGB2 HMGCL HMGCS2 HNMT HNRNPH2 HNRNPR HP HPRT1 HPX HSDL1 HSPA12A HSPA12B HSPA5 HSPB2 HSPB3 HSPG2 HVCN1 IAH1 IDH1 IMPA1 ISOC1 ITIH1 ITIH2 ITIH4 ITLN1 JPH2 KNG1 KRT18 LAMA4 LAMA5 LAMB1 LAMB2 LAMP2 LAP3 LCP1 LDHA LDHB LDHD LETMD1 LIPE LMNB2 LPCAT3 LRG1 LRRC20 LTA4H LUC7L2 LUM LYPLA1 M6PR MACROD1 MACROH2A2 MATN2 MB MBP MCAM MCEE MDH1 ME1 MECP2 METAP2 MFAP5 MGARP MGLL MGST1 MMAB MMP24OS MPZ MRPL1 MRPL13 MRPL17 MRPL18 MRPL2 MRPL23 MRPL41 MRPL55 MRPL9 MRPS11 MRPS14 MRPS18A MRPS21 MTARC2 MTHFD1 MYBPHL MYH11 MYH4 MYH6 MYL2 MYL3 MYL4 MYL7 MYL9 MYLK MYO1C MYOC NAPRT NCAM1 NDUFAF5 NDUFB3 NDUFB4 NDUFB9 NDUFS6 NENF NFU1 NHERF2 NIPSNAP2 NIT2 NPEPPS NPPA NQO2 NT5C NTM NUTF2 OMA1 OPA3 ORM1 ORM2 PALM PAM PARK7 PC PCBD1 PCK2 PDLIM3 PDLIM4 PDPR PDXK PEBP1 PET100 PF4 PFKP PFN1 PGAM1 PGAM2 PGAM5 PGD PGLS PGLYRP2 PGM1 PGP PGRMC1 PHGDH PHKB PITPNA PLA2G2A PLIN1 PLIN4 PLP1 PLP2 PLS3 PNP PNPO PODN PON1 POPDC1 POPDC2 POR POSTN PPA1 PPBP PPP1R3G PRDX2 PRDX6 PRKAR2B PRNP PRPH PRXL2A PSAP PSMB4 PSMF1 PTER PTGFRN PTGIS PTGR2 PYGL QDPR QPRT RAB4A RAN RANBP1 RBP4 RDH13 RDH14 RETSAT REXO2 RNPEP RPL29 RPL35A RPL37A RPS23 RPS27A RPS27L RPS29 RTN3 S100A10 S100A11 S100A4 S100A6 S100B SAA4 SARS1 SCD SCRN2 SELENBP1 SELENOO SEPHS1 SERPINA1 SERPINA3 SERPINA7 SERPINB1 SERPINB6 SERPINB8 SERPINC1 SERPING1 SGCA SGCB SGCG SLC16A1 SLC25A1 SLC25A10 SLC25A12 SLC25A20 SLC2A1 SLC44A2 SLC4A1 SLMAP SMIM1 SMTN SNRPD1 SNX6 SOD1 SOD3 SORBS1 SORBS2 SORD SPATS2L SPON1 SPR SPTA1 SRL SRP14 SRSF7 SSBP1 SSR1 STOM SUB1 SYNC SYNJ2BP SYNPO2L TAGLN TALDO1 TECR TES TEX264 TF TFAM TGFBI THBS1 THBS4 TIMCC TIMM29 TIMM8A TKT TLCD4 TLN1 TM9SF4 TMCO1 TMED10 TMED2 TMED4 TMED9 TMEM109 TMEM11 TMEM182 TMEM245 TMEM43 TMEM65 TMT1B TNNI1 TNS1 TNXB TPI1 TPP1 TRDN TSPAN14 TTR TYMP UBE2K UBE2L3 UBXN1 UCHL1 UCP1 UFM1 UQCRH VCAN VKORC1L1 WARS1 WDR82 XIRP1 YWHAB YWHAZ ZMPSTE24

Column: 41598_2025_89255_MOESM7_ESM.xlsx-SAN_vs_RVM-Genes
Genes (1039): A1BG A2M AAMDC AASS ABCA8 ABCF3 ABHD14B ABHD5 ABI3BP ABLIM1 ACAA2 ACACA ACACB ACADSB ACADVL ACAT1 ACLY ACOT13 ACOX2 ACP1 ACSF2 ACSS1 ACSS2 ACTA1 ACTB ACTBL2 ACTG2 ACTN1 ACTN2 ACTN4 ACTR2 ACTR3 ADD1 ADD3 ADH1A ADH1B ADH1C ADH4 ADHFE1 ADI1 ADPRHL1 ADSS1 AEBP1 AFG3L2 AFM AGPAT2 AGPAT5 AGT AHCY AHNAK AHSG AIFM1 AK1 AK4 AKAP12 AKR1A1 AKR1C1 AKR1C2 ALAD ALDH1A1 ALDH1B1 ALDH1L1 ALDH2 ALDH3A2 ALDH9A1 ALDOB AMBP ANK1 ANKRD1 ANKRD2 ANXA1 ANXA2 ANXA3 ANXA4 ANXA5 ANXA6 AOC3 AP1B1 AP2B1 APCS APMAP APOA1 APOA2 APOA4 APOB APOBEC2 APOC1 APOC3 APOD APOE APOH APOL1 APOM APRT ARCN1 ARF4 ARF5 ARHGAP1 ARHGDIA ARHGDIB ARL2 ARMCX1 ARPC1B ARPC2 ARPC3 ARPC4 ARPC5 ARRB1 ART3 ASAH1 ASPG ASPH ASPN ASS1 ATP1A3 ATP1B1 ATP1B3 ATP2B4 ATP5F1B ATP5F1C ATP5F1D ATP5ME ATP5PF ATP6V0D1 ATP6V1B2 ATP6V1E1 ATP6V1G1 AUH AZGP1 BAG2 BCAP31 BCAT2 BCL2L13 BCS1L BDH1 BDH2 BGN BHMT BPGM BSG BST1 BZW2 C17orf58 C1QA C1QB C1QC C1S C2 C3 C4A C4B C4BPA C5 C6 C7 C8A C8B C8G C9 CA1 CA2 CA3 CA4 CACNA2D1 CACNA2D2 CALD1 CALR CAMK1 CAND1 CANX CAP1 CAPG CAPN1 CAPN2 CAT CAV1 CAV3 CAVIN1 CAVIN2 CAVIN3 CBR1 CCDC141 CCDC90B CCT2 CCT3 CCT4 CCT5 CCT6A CCT7 CCT8 CD14 CD163 CD34 CD47 CD55 CD59 CD5L CD81 CD9 CD99 CDC42 CDH13 CDH2 CDIPT CES1 CES2 CFB CFD CFH CFHR1 CFHR2 CFHR4 CFI CFL1 CHCHD4 CHDH CILP CISD1 CKAP4 CKM CKMT1A CKMT2 CLEC3B CLIC1 CLTC CLU CMA1 CNN1 CNN3 CNP COL14A1 COL18A1 COL1A1 COL1A2 COL21A1 COL28A1 COL3A1 COL4A2 COL5A1 COL5A2 COL5A3 COL6A1 COL6A2 COL6A3 COL6A6 COL8A1 COMT COMTD1 COQ10A COQ3 COQ9 CORO1A CORO1C COTL1 COX5A COX5B COX6A1 COX7A2L CP CPN2 CPNE1 CPQ CPS1 CPT1B CPT2 CPVL CRIP1 CRIP2 CRYL1 CRYM CRYZ CSRP1 CSRP2 CST3 CSTB CTNNA1 CTNNA3 CTNNB1 CTSD CTSG CTSZ CYB5A CYB5R3 CYBRD1 CYC1 CYGB DAD1 DBI DCN DCXR DDAH1 DDAH2 DDOST DDT DECR1 DERL1 DHCR7 DHRS11 DHRS7B DIRAS1 DKC1 DKK3 DMTN DNAJA4 DNAJB6 DNAJB9 DNPH1 DPM1 DPT DPYSL2 DPYSL3 DSG2 DSP EBP ECH1 ECHDC1 ECHDC2 ECHDC3 ECI1 ECI2 ECM1 EEF1A2 EEF1G EFEMP1 EHD2 EHHADH ELN EMD EMILIN1 EMILIN2 EMILIN3 ENDOD1 ENDOG ENG ENO1 ENO3 EPB41L2 EPB41L3 EPDR1 EPHA4 EPHX1 ERI3 ERLIN2 ERP29 ERP44 ESYT1 ESYT2 ETFDH ETHE1 F10 F12 F13A1 F2 FABP1 FABP3 FABP4 FABP5 FAH FASN FBLN1 FBLN2 FBLN5 FBN1 FBN2 FCGRT FDPS FETUB FGA FGB FGF12 FGG FGL2 FHL1 FHL2 FKBP2 FKBP3 FKBP9 FLNA FLNC FMOD FN1 FN3K FTH1 FTL FUNDC2 G6PD GALE GANAB GC GCSH GDE1 GGT5 GHDC GJA1 GK GLIPR2 GLOD4 GLS GLUL GLYAT GNAI1 GNAI2 GNAI3 GNAO1 GNB1 GNB2 GNB4 GNG12 GNG2 GNPDA1 GNPDA2 GOT2 GPAM GPD1 GPD1L GPD2 GPT GPX1 GPX3 GRPEL1 GSN GSTM3 GSTM4 GSTP1 GSTT1 GYS1 H1-2 H1-4 H1-5 H3C1 H4C1 H6PD HACD1 HACL2 HBA1 HBB HBD HBE1 HBG1 HDHD5 HEXA HHATL HIBCH HIGD1A HK1 HLA-DRB1 HMCN1 HMGB1 HNMT HNRNPA3 HNRNPH2 HP HP1BP3 HPRT1 HPX HRAS HRG HSD17B12 HSDL2 HSP90AA1 HSP90B1 HSPA12A HSPA2 HSPA5 HSPB3 HSPB6 HSPB7 HSPD1 HSPE1 HSPG2 HTRA1 HTRA2 HVCN1 HYOU1 IDH1 IDH2 IER3IP1 IFITM3 IGFALS IGFBP5 INPP5D IQGAP1 ISOC1 ISOC2 ISYNA1 ITGA1 ITIH1 ITIH2 ITIH3 ITIH4 IVD JCHAIN JMJD7 JPH2 JUP KCTD12 KLKB1 KNG1 KRT18 KYAT3 LACTB LAMA2 LAMA4 LAMA5 LAMB1 LAMB2 LAMP1 LAMP2 LASP1 LBP LCP1 LDB3 LDHA LDHB LETMD1 LGALS3BP LIAS LIMCH1 LIPE LMAN2 LMNB2 LMO7 LOC102724971 LPP LRG1 LSS LTBP2 LTBP4 LUM LXN LYPLA1 LYZ M6PR MACROD1 MACROH2A2 MAIP1 MAOA MAOB MAP1B MAPK3 MAPT MARCKS MB MBP MCAM MCCC2 MCEE ME1 ME2 MECR MFAP2 MFAP4 MFAP5 MFGE8 MGARP MGLL MGST1 MGST2 MICOS10 MIF MLEC MLIP MPZ MRC2 MRPL1 MRPL11 MRPL15 MRPL17 MRPL18 MRPL2 MRPL22 MRPL23 MRPL41 MRPL47 MRPL55 MRPL9 MRPS16 MRPS21 MSN MT-ND4 MTARC2 MTCH1 MTUS2 MVP MYADM MYBPC3 MYBPHL MYH1 MYH10 MYH11 MYH13 MYH15 MYH3 MYH6 MYH7 MYH8 MYH9 MYL1 MYL2 MYL3 MYL4 MYL6 MYL6B MYL7 MYL9 MYLK MYLK3 MYO1C MYOC MYOM1 MYOM2 MYOM3 MYOZ2 NACA NADK2 NAP1L1 NCAM1 NCEH1 NDRG1 NDRG4 NDUFA10 NDUFA12 NDUFA13 NDUFA2 NDUFA3 NDUFA6 NDUFA7 NDUFA8 NDUFA9 NDUFAB1 NDUFAF2 NDUFAF3 NDUFAF4 NDUFAF5 NDUFB1 NDUFB10 NDUFB11 NDUFB2 NDUFB3 NDUFB4 NDUFB5 NDUFB6 NDUFB8 NDUFB9 NDUFC2 NDUFS1 NDUFS2 NDUFS3 NDUFS4 NDUFS5 NDUFS6 NDUFS7 NDUFS8 NDUFV1 NDUFV2 NDUFV3 NEBL NEGR1 NES NEXN NFU1 NIPSNAP3A NIT1 NLRX1 NME1 NME2 NME3 NPPA NPTN NQO1 NRAP NSF NT5C NUCLEOLIN NUDT6 NUTF2 OGN OLFML1 OLFML3 OPA3 ORM1 ORM2 PALM PALMD PAM PARP1 PARVA PBXIP1 PC PCBD1 PCK1 PCK2 PCOLCE PCOLCE2 PDE1C PDE3A PDIA3 PDIA4 PDK3 PDLIM1 PDLIM4 PDLIM5 PDLIM7 PDXK PDXP PERM1 PF4 PFKFB2 PFKM PFKP PFN1 PGAM1 PGAM2 PGAM5 PGD PGK1 PGLS PGLYRP2 PGM2 PGM5 PGP PGRMC1 PGRMC2 PHGDH PITPNB PKM PKP2 PLCD1 PLEC PLG PLIN1 PLIN4 PLN PLP1 PLS3 PMVK PNP PODN PON1 POPDC1 POPDC2 POR POSTN PPA1 PPA2 PPBP PPCS PPIA PPIB PPM1F PPP1R12B PPP1R13L PPP1R3G PPT1 PRAF2 PRDX1 PRDX2 PRDX4 PRDX6 PRELP PRKAG2 PRKAR2B PRKCSH PRKG1 PRNP PROS1 PRPH PRXL2A PSMD1 PSMD6 PSMD8 PTER PTGES3 PTGFRN PTGIS PTGR2 PYGL PYGM QPRT RAB10 RAB11B RAB1B RAB23 RAB2A RAB4A RAB5A RAB5B RAB6A RAB6B RAB7A RABGAP1L RABL3 RAC1 RAD23B RALB RALY RAN RANBP1 RAP1B RBBP4 RBP4 RCN1 RETSAT RHOA RHOG RMDN1 RMDN3 RNH1 RNPEP RPL12 RPL13A RPL14 RPL15 RPL18 RPL18A RPL19 RPL22 RPL23 RPL23A RPL24 RPL27A RPL28 RPL3 RPL32 RPL36 RPL4 RPL6 RPL7A RPN2 RPS11 RPS16 RPS19 RPS20 RPS24 RPS25 RPS27A RPS28 RPS3 RPS5 RPS9 RRAS RTN3 RTN4 RYR2 S100A1 S100A10 S100A11 S100A13 S100A4 S100A6 S100A8 S100B SAA4 SAMHD1 SAR1A SARS1 SCD SCRN2 SDHB SEC11A SEC22B SEC61B SEC62 SELENOO SELENOP SEPTIN11 SEPTIN2 SEPTIN7 SERPINA1 SERPINA3 SERPINA4 SERPINA5 SERPINA6 SERPINA7 SERPINB9 SERPINC1 SERPIND1 SERPINE2 SERPINF1 SERPINF2 SERPING1 SERPINH1 SFRP1 SFXN3 SGCE SH3BGR SH3BGRL SIAE SKP1 SLC16A1 SLC25A1 SLC25A10 SLC25A20 SLC25A3 SLC25A4 SLC25A46 SLC25A6 SLC2A1 SLC35A4 SLC44A2 SLC4A1 SLMAP SMYD1 SNCA SNCG SND1 SNRPF SNTA1 SNTB2 SNX1 SNX12 SNX9 SOD1 SOD3 SORBS1 SORBS2 SORD SORT1 SPCS3 SPG7 SPON1 SPP2 SPR SPTA1 SRL SRPX SRSF1 SRSF2 SSR4 STAG2 STAT5B STING1 STIP1 STOM STT3A STT3B STX12 STX7 SUCLG1 SULT1A1 SURF4 SYNC SYNPO SYNPO2 SYNPO2L SYPL1 TAGLN TAGLN2 TALDO1 TBCB TCAP TCP1 TECR TEX264 TF TGFB1I1 TGFBI TGM2 THY1 TIMM8A TIMMDC1 TIMP3 TK2 TKT TLN1 TLN2 TM7SF2 TMED10 TMED4 TMED7 TMED9 TMEM109 TMEM177 TMEM223 TMEM33 TMEM43 TMEM65 TMEM70 TMLHE TMOD1 TMOD3 TMPO TMT1A TMT1B TNNC1 TNNI1 TNNI3 TNNT2 TNPO1 TNXB TPM1 TPM2 TPM4 TPP1 TPPP3 TSPAN14 TSPO TSTD1 TTN TTR TUBA1B TUBA4A TUBB TUBB2A TUBB6 TXNDC17 TXNDC5 TXNRD1 TYMP UBA1 UCHL1 UCP1 UFM1 UGP2 UQCRB UQCRC1 UQCRC2 UQCRFS1 UQCRH UQCRQ VAT1 VCAN VIM VKORC1L1 VMP1 VPS29 VSNL1 VTN VWA1 VWF WFS1 XRCC6 YARS1 YWHAB YWHAG YWHAH YWHAQ YWHAZ ZYX

Column: 41598_2025_89255_MOESM7_ESM.xlsx-AVN_vs_RAM-Genes
Genes (439): A1BG A2M AAMDC ABI3BP ACO1 ACOX3 ACP1 ACSL1 ACTA1 ACTG2 ADH5 ADIPOQ ADRM1 ADSS1 AEBP1 AFM AGPAT5 AGRN AGT AHCY AHSG AIMP2 AKR1B1 ALAD ALDH1B1 ALDH9A1 AMT ANPEP ANXA3 AP3B1 APEH APOA1 APOA2 APOA4 APOD APOM ARF6 ARL2 ARPC3 ARSA ART3 ASPG ASPN ATP1A1 ATP1A2 ATP1A3 ATP1B1 ATP6V1E1 AZGP1 B2M BANF1 BDH1 BHMT BKGD BMP10 BST2 C1QC CA1 CA2 CA3 CACNA2D1 CACNA2D2 CAMK1 CANX CASQ2 CAT CAV2 CCDC127 CCDC90B CCT2 CCT3 CCT4 CCT5 CCT6A CCT8 CD109 CD34 CD74 CD9 CDH13 CES2 CFD CFHR4 CFP CHCHD1 CHDH CILP CILP2 CKM CLGN CLPP CMA1 CMBL CNN1 CNN3 COL12A1 COL1A1 COL1A2 COL28A1 COL3A1 COL5A1 COL5A2 COL5A3 COL6A1 COL6A2 COL6A3 COL8A1 COMP COMTD1 COPS8 CP CPA3 CPVL CRIP2 CRYM CSRP1 CSRP3 CSTB CTSG CYB5A DAD1 DBI DDHD2 DDOST DDT DDX17 DIRAS1 DKK3 DNAJB11 DNAJB9 DPP7 DRAP1 DUT EBP ECHDC1 ECHDC3 EHD2 EIF1 EIF3H EIF4A3 ELAVL1 ELMOD2 EMD EMILIN1 EMILIN2 EMILIN3 ENDOG ENG ERI3 ESD EWSR1 F13A1 F9 FABP3 FABP4 FABP5 FAH FASN FBLN1 FBLN2 FBN1 FBN2 FDPS FGA FGB FGF12 FGG FHL1 FHL2 FLNC FMOD FN1 FSD2 FTH1 FTL GALE GC GGT5 GIMAP4 GLO1 GLOD4 GLS GLTP GLYAT GNAO1 GNB4 GNG2 GNG7 GNPDA1 GNPDA2 GOT1 GPD1 GPI GPT GSPT1 GSTM1 GSTM2 GSTM3 GSTO1 GSTP1 GSTT1 GSTZ1 H3C1 HBA1 HBB HBD HBE1 HDHD2 HEBP1 HEBP2 HEXA HMCN1 HMGB1 HMGB2 HMGCS2 HNMT HNRNPA1 HNRNPA3 HNRNPC HNRNPF HNRNPR HP HPRT1 HPX HSDL1 HSP90B1 HSPA5 HSPB2 HSPB3 HSPG2 HTRA2 HVCN1 IDH1 IDH2 IMPA1 ISOC1 ITIH1 ITIH2 ITIH4 ITLN1 KHSRP KNG1 KRT18 LAMB1 LAMP2 LDB3 LDHA LDHB LGALS3BP LRG1 LRRC20 LTA4H LTBP2 LYPLA1 MACROD1 MAGT1 MATN2 MB MDH1 ME1 ME2 MECP2 MFAP2 MFAP5 MGARP MGST1 MPZ MRPL1 MRPL13 MRPL17 MRPL23 MRPL58 MRPS18A MRPS28 MTCH1 MYBPHL MYH11 MYH6 MYL1 MYL2 MYL3 MYL4 MYL6 MYL6B MYL7 MYOC NDRG4 NDUFAF5 NDUFC1 NDUFS6 NENF NES NPEPPS NPPA NQO2 NTM NTMT1 NTN1 NUDCD2 NUTF2 ORM1 ORM2 PAM PARK7 PCBD1 PDCD5 PDIA3 PDIA6 PDLIM3 PDLIM4 PDLIM7 PDXP PEBP1 PEX11B PF4 PFN1 PGAM1 PGAM2 PGAM5 PGD PGLS PGLYRP2 PGM1 PGP PITPNA PLIN1 PLIN4 PLP1 PLS3 PNP PNPO PODXL PPIB PRDX2 PRDX4 PRDX6 PRPH PSMF1 PTER PTGFRN PTGR2 PTRHD1 PUDP QDPR RAB3GAP2 RALY RANBP1 RAP1A RBM3 RBMX RBP4 RHEB RPL11 RPL28 RPL29 RPL35A RPL37A RPN2 RPS26 RPS27A RPS27L S100A4 SAA4 SCRN2 SELENBP1 SEPTIN5 SERPINA1 SERPINA3 SERPINA7 SERPINB1 SERPINB6 SERPINB8 SERPINC1 SERPINF1 SERPING1 SFRP1 SGCA SGCG SGTA SHMT2 SIGMAR1 SLC25A46 SLC25A6 SLC27A6 SLC2A1 SLC44A2 SLC4A1 SLMAP SMIM1 SNCA SOD1 SOD3 SORD SPON1 SRP14 SRPX SRSF3 SRSF7 SSBP1 SSR1 STAT5B SUB1 SYNC SYNJ2BP SYNPO2L TAGLN TALDO1 TCAP TEX264 TF TGFBI TGM2 THBS4 THY1 THYN1 TIMM29 TIMM8A TKT TMED2 TMED4 TMED9 TMEM109 TMEM245 TMEM43 TMT1A TNC TNXB TPI1 TPPP3 TSPAN14 TTR UBE2K UBE2L3 UBXN1 UFM1 VMP1 VPS29 VTN WARS1

Column: 41598_2025_89255_MOESM7_ESM.xlsx-AVN_vs_RVM-Genes
Genes (804): A1BG A2M AAMDC AARSD1 ABAT ABCF3 ABI3BP ABLIM1 ACAA1 ACAA2 ACADS ACADSB ACADVL ACAT1 ACOX2 ACP1 ACSF2 ACSL1 ACSS1 ACSS3 ACTA1 ACTB ACTBL2 ACTG2 ACTN1 ACTN2 ACTN4 ACTR2 ADD1 ADD3 ADH1A ADH1B ADH4 ADHFE1 ADPRHL1 ADSS1 AEBP1 AFG3L2 AFM AGL AGPAT2 AGPAT5 AGT AHSG AIMP2 AK4 AKR1A1 AKR1B1 AKR1C1 ALAD ALDH1A1 ALDH1B1 ALDH4A1 ALDOB AMBP ANG ANKRD1 ANKRD2 ANPEP ANXA1 ANXA2 ANXA3 ANXA4 ANXA5 ANXA6 AOC3 AP1B1 APCS APMAP APOA1 APOA2 APOA4 APOB APOBEC2 APOC1 APOC3 APOD APOE APOH APOL1 APOM APRT ARF4 ARF5 ARHGAP1 ARHGDIA ARMC1 ARMCX1 ARPC2 ARPC4 ARPC5 ART3 ASAH1 ASPN ATAD1 ATP1A3 ATP2B4 ATP5ME ATP5PF AZGP1 BAG2 BCAP31 BCAT2 BCKDHA BCL2L13 BCS1L BDH1 BDH2 BGN BHMT BSG BZW2 C1QA C1QB C1QC C1S C2 C3 C4A C4B C4BPA C5 C6 C7 C8A C8B C8G C9 CA1 CA2 CA3 CA4 CACNA2D1 CACNA2D2 CALR CAND1 CAP1 CAPG CAPN1 CBR1 CBR4 CCDC51 CD34 CD36 CD47 CD55 CD59 CD5L CD81 CD9 CD99 CDC42 CDH1 CDH13 CDH2 CDIPT CES1 CES2 CFB CFD CFH CFHR1 CFHR2 CFHR4 CFI CHCHD1 CHCHD4 CHDH CILP CILP2 CISD2 CKAP4 CKM CKMT2 CLEC3B CLIC1 CLTC CLU CNN1 CNP COL12A1 COL14A1 COL18A1 COL1A1 COL1A2 COL21A1 COL28A1 COL3A1 COL4A1 COL4A2 COL4A3 COL5A1 COL5A2 COL5A3 COL6A1 COL6A2 COL6A3 COL6A6 COMP COQ10A COQ9 CORO1A COTL1 COX6A1 CP CPB2 CPN2 CPNE1 CPQ CPS1 CPT1B CPT2 CPVL CRIP2 CROCC CRYM CRYZ CSRP1 CST3 CTNNA1 CTNNA3 CTNNB1 CTSB CTSD CTSG CTSZ CTTN CYB5R3 CYBRD1 CYC1 CYGB DAD1 DBI DCN DCTN3 DCXR DDAH1 DDAH2 DECR1 DERL1 DIRAS1 DKK3 DMTN DNAJB6 DNAJB9 DNPH1 DPM1 DPT DPYSL2 DPYSL3 DRAP1 DSG2 DSP ECH1 ECHDC1 ECHDC2 ECI1 EEF1A2 EEF1G EFEMP1 EIF3H EIF3J ELN ELOC EMD EMILIN1 EMILIN2 ENDOD1 ENDOG ENG ENO2 ENO3 EPB41L2 EPDR1 EPHX1 ERI3 ERLIN2 ERP44 ETFDH EZR F10 F12 F13A1 F2 FABP1 FABP3 FABP4 FAH FASN FBLN1 FBLN2 FBLN5 FBN1 FBN2 FCGRT FDXR FGA FGB FGF12 FGG FHL1 FHL2 FKBP2 FKBP3 FKBP9 FLNA FLNC FMC1 FMOD FN1 FN3K FSCN1 FTL FUNDC2 G6PD GALE GANAB GC GCSH GDE1 GHDC GJA1 GLIPR2 GLOD4 GLS GNAO1 GNAS GNB1 GNG12 GNG2 GOT1 GPD1 GPD1L GPI GPT GPX1 GPX3 GRPEL1 GSN GSR GSTT1 H1-5 H4C1 H6PD HACD1 HADH HADHA HADHB HAPLN1 HBA1 HBB HBD HBE1 HBG1 HDGFL3 HDHD5 HEBP1 HK1 HMCN1 HMGCS2 HNMT HP HPD HPR HPRT1 HPX HRG HSD17B12 HSD17B4 HSD17B8 HSDL2 HSP90AA1 HSP90B1 HSPA2 HSPA5 HSPB2 HSPB3 HSPB6 HSPB7 HSPD1 HSPE1 HSPG2 HYOU1 IAH1 IDH1 IDH2 IDH3A IER3IP1 IFITM3 IGFALS IGFBP5 INPP5D IQGAP1 ISOC1 ISOC2 ITIH1 ITIH2 ITIH4 IVD JCHAIN JMJD7 JUP KCTD12 KLHL41 KLKB1 KNG1 KRT18 LACTB LAMA5 LAMB1 LAMB2 LAMP1 LAMP2 LBP LDB3 LDHB LIAS LIMCH1 LMAN2 LMNB2 LMO7 LOC102724971 LONP1 LPA LPCAT3 LPL LRG1 LTBP2 LUM LYPLA1 LYZ M6PR MACROD1 MAOA MAP1B MAPRE2 MARCKS MB MCAM MCCC2 MDH1 ME1 MFAP2 MFAP4 MFAP5 MFGE8 MGARP MGST1 MGST2 MICOS10 MIF MLEC MLIP MPZ MRPL1 MRPL11 MRPL12 MRPL2 MRPL23 MRPL41 MRPL9 MRPS18A MRPS6 MSN MSRA MT-ND4 MTUS2 MVP MYADM MYBPC3 MYBPHL MYH1 MYH10 MYH11 MYH13 MYH15 MYH6 MYH7 MYH8 MYL1 MYL2 MYL3 MYL4 MYL6B MYL7 MYL9 MYOC MYOM1 MYOM2 MYOM3 MYOZ2 MYPN NACA NAP1L1 NAPRT NCAM1 NCEH1 NDRG4 NDUFA10 NDUFA12 NDUFA13 NDUFA2 NDUFA6 NDUFA9 NDUFAF4 NDUFB10 NDUFB11 NDUFB3 NDUFB4 NDUFB5 NDUFB6 NDUFB8 NDUFB9 NDUFC1 NDUFC2 NDUFS1 NDUFS2 NDUFS3 NDUFS4 NDUFS7 NDUFS8 NDUFV1 NDUFV2 NDUFV3 NEBL NEGR1 NENF NES NEXN NFU1 NHERF2 NIPSNAP1 NIPSNAP3A NME2 NMNAT3 NPPA NPTN NRAP NSF NTMT1 NUDT4B NUDT6 OGN OLFML1 OLFML3 ORM1 ORM2 OXCT1 PACSIN3 PALM PALMD PAM PBXIP1 PCK1 PCOLCE PCOLCE2 PDCD5 PDE1C PDIA3 PDIA4 PDK3 PDLIM3 PDLIM5 PDXP PERM1 PF4 PFKFB2 PFKM PGAM1 PGAM2 PGAM5 PGD PGLS PGLYRP2 PGM1 PGM5 PGP PGRMC1 PHGDH PHPT1 PITPNB PKM PKP2 PLA2G2A PLEC PLG PLIN1 PLN PLP1 PLP2 PLS3 PNP PON1 POPDC1 POSTN PPA2 PPBP PPCS PPIB PPM1A PPP1CC PPP1R12B PPP1R13L PPP1R3G PRAF2 PRDX1 PRDX2 PRDX4 PRDX6 PRELP PRKAR2B PRKCSH PRKG1 PRNP PROS1 PRPH PSMD6 PSMD8 PTGES3 PTGFRN PTGIS PTGR2 PTRHD1 PVR PYGM RAB11B RAB6A RABGAP1L RAC1 RALA RBP4 RBPMS2 RCN1 RHOA RMDN1 RNH1 RPL12 RPL14 RPL18 RPL18A RPL23 RPL23A RPL27A RPL3 RPL32 RPL35A RPL36 RPN2 RPS27A RPS28 RPS9 RRAD RTN3 RTN4 S100A1 S100A10 S100A11 S100A13 S100A4 S100A6 SAA4 SEC22B SEC61B SEC62 SELENOP SEPTIN11 SEPTIN7 SERPINA1 SERPINA3 SERPINA4 SERPINA5 SERPINB9 SERPINC1 SERPIND1 SERPINE2 SERPINF1 SERPINF2 SERPING1 SFRP1 SGCE SGTA SH3BGR SH3BGRL SIAE SLC25A20 SLC25A3 SLC25A4 SLC25A6 SLC27A6 SLMAP SMTN SMYD1 SNCA SNRPF SNTA1 SNTB2 SOD3 SORBS1 SORBS2 SORD SORT1 SPARC SPATS2L SPCS3 SPG7 SPON1 SPP2 SRPX SRSF1 SRSF2 STING1 STIP1 STT3A STX12 STX7 SUCLA2 SULT1A1 SYNC SYNPO SYNPO2 SYNPO2L TAGLN TAGLN2 TBCB TEX264 TF TGFBI TGM2 THBS1 THBS3 THBS4 THY1 TIMM44 TIMM8A TIMMDC1 TIMP3 TK2 TKT TLN2 TM7SF2 TM9SF4 TMED10 TMED4 TMED7 TMED9 TMEM143 TMEM177 TMEM223 TMEM33 TMEM43 TMEM65 TMEM70 TMLHE TMOD1 TMOD3 TMPO TMT1A TMT1B TNC TNNI1 TNNI3 TNNT2 TNS1 TNXB TPM1 TPM2 TPM4 TPP1 TPP2 TPPP3 TSPAN14 TSTD1 TTN TTR TUBA1B TUBA4A TUBA8 TUBB TUBB2A TUBB6 TXNDC5 TXNRD1 TYMP UCHL1 UGP2 UQCR10 UQCRB UQCRC1 UQCRC2 UQCRH UQCRQ VAT1 VCAN VIM VKORC1L1 VSNL1 VTN WDR82 XIRP1 YWHAB YWHAG YWHAH YWHAQ ZYX

Column: 41598_2025_89255_MOESM7_ESM.xlsx-SAN_vs_AVN-Genes
Genes (210): ABHD14B ACAA2 ACACB ACADS ACLY ACO1 ACSF2 ACSL1 ACSS2 ACSS3 ACTA1 ACTN4 ADH1B AGPAT2 AIMP2 AKR1B1 AKR1C1 AKR1C2 ALDH1B1 ALDH1L1 ALDH3A2 ANXA1 ANXA2 AOC3 APMAP APOD APOL1 ARHGDIB ARL2 ARRB1 ASPH B2M BCAP31 BZW2 CAMK1 CAP1 CAT CCDC90B CD36 CD55 CD9 CES1 CKMT1A CNN1 CNN3 CNP COL21A1 COL4A1 COL4A2 COPS8 CORO1A CORO1C COTL1 COX6A1 CPT1B CPVL CSRP1 CSRP3 CYB5A DCTN3 DDT DHCR7 DIRAS1 EBP ECHDC1 ECHDC3 ECHS1 EHD2 EMILIN3 ENG ENO3 EPHX1 ESYT1 FABP4 FAH FASN FBLN1 FBLN5 FBN1 FDPS FGF12 FHL2 FITM1 FLNA FLOT2 G6PD GBE1 GLRX GNAI3 GNAS GNB4 GNG12 GNG2 GPD1 GPD1L GPD2 GPX3 GPX4 GSTM3 H1-5 HMGCS2 HSPA12A HSPB7 HTRA2 HVCN1 IDH1 ITGA1 LAMA4 LCP1 LDHA LETMD1 LGALS3BP LIPE LPP LSS MACROH2A2 MBP MCAM MCEE ME1 MFAP2 MGLL MGST1 MPZ MRPL18 MRPL9 MRPS16 MTHFD1 MYH11 MYL2 MYL3 MYL6 MYL6B MYL7 MYL9 MYLK MYO1C NDUFAF5 NDUFS6 NHERF2 OPA3 PC PCK2 PDLIM7 PDXK PFKP PGD PGLS PGRMC1 PHGDH PLIN1 PLIN4 PLP1 PLP2 PODN PODXL POPDC1 POR POSTN PPA1 PPP1R3G PRKAR2B PRPH PRXL2A PTER RAB1B RETSAT RPL19 RTN3 S100A10 S100B SAR1A SCP2 SELENBP1 SFRP1 SGTA SKP1 SLC25A1 SLC25A10 SLC25A20 SLC25A46 SLC25A6 SPATS2L SRL STAG2 STAT5B TAGLN TALDO1 TECR THBS1 THBS4 THY1 TK2 TKT TLN1 TMEM223 TMEM65 TMT1A TNNI1 TNS1 TPPP3 TUBB2A TYMP UCHL1 UCP1 VKORC1L1 VMP1 VPS29 YWHAB YWHAZ
